Source: Rummagene, which extracts columns of genes from supplementary tables. Genes are given as human symbols even where the study used another organism, and not in the table's order.

Genes (5): IL1A, IL2, IL3, IL4, IL5
Column: 41598_2024_Article_84671.nxml-Table_2-Sample_No

Paper: PMC11707247
